Paper: PMC11511827
Gene lists read by software from the paper's tables and supplementary files (Rummagene). Names were converted to human gene symbols, whatever the organism studied; row order is not kept.

Column: 42003_2024_7089_MOESM3_ESM.xlsx-Table_S2-Unnamed_1
Genes (587): POLR1G COMMD9 CALM3 RHOA TSPAN6 ISG20L2 NMT2 FZD3 MCFD2 MAPK12 SERINC1 GPM6B CRABP2 UBAC1 UQCRQ LAMP2 PLPP3 MCF2L ARPC1A CAT SCAP MON1A MRPS35 DPP8 RETSAT ENDOG UBE2G2 DCAF5 APOB NDUFS5 A2M TMSB4X PIP4P2 ASS1 FBXW11 F2 MOB4 PHPT1 SNX9 CD81 WDR36 UACA APOC3 B3GAT3 LAMTOR2 ECD MADD DIS3L2 GPCPD1 MFAP2 DUS1L CREM HDGFL2 MTMR8 BDH1 ETFDH CBX4 STX16 KRT9 PEF1 MRPL55 COX17 MED27 PYROXD1 PPIL4 ATAD3A VPS26C GRPEL2 ABHD12 MRPL41 TMEM192 MIEN1 UBLCP1 TSR1 MGAT4B UBL5 DNA2 TUBAL3 EXOSC7 SUDS3 BCL7B RNF185 XRN1 CHCHD6 GSTK1 RNF114 TRMT61A FAM162A DHCR24 PSMG2 RPL7L1 PRMT8 PABPN1 MTMR14 MRTO4 PIGQ KNSTRN TRAPPC6B EMILIN3 F13A1 ORC4 DAXX PIN4 SHPK FYN SPRYD7 WNT5A KIF3B ARL14EP HS3ST3B1 KRT2 NDUFAB1 CLIC4 RPL18A DPF1 TXNDC8 GIT2 AIF1L ACTL6B TAF10 LPL FXYD6 GCA KMT2E SF3B6 ZNF207 RNPS1 DENND4C EIF5 JADE3 PLPPR3 CBR1 RAB9A TSPO CPNE1 F2R VTN PDF LSM3 GTF3C5 NKAPD1 PDE4DIP GTF2A1 HEXA SPNS1 OSTM1 COL11A1 KCTD1 CELF4 ZNF273 FHOD1 MMP15 LIG1 AP2S1 COMMD2 CRYL1 C19orf25 UEVLD KRT1 PDE7A NKAP STON2 CASP8AP2 CCDC12 SMAD5 PXN SEPSECS GMIP DHRS4 ABTB2 POR FABP7 SHOC2 KRT10 DIPK2A MED13 YWHAB CERS2 CELSR3 DYNC2LI1 RXRA HBB SET HADH ATP6V0A1 PRSS23 SNF8 ZKSCAN8 TMEM205 FAM111B DPY19L3 EFNB3 CPNE8 SNX11 ODR4 NUP58 HPCAL1 PDZRN3 IGSF8 SHARPIN TMSB15B PGAM1 TSNAX CDH13 GHITM EIF2B4 CCDC50 NSRP1 SCO2 PHLPP1 PATJ GMPPA LSM4 IFT88 COPS5 ZBTB9 PEX12 BECN1 CCNB1 YBX3 TMEM259 CTNND1 TMEM263 MT-ATP6 RPL3 CELF2 GYG2 BAZ2A WNT4 OTUD3 MRPL33 F11R PIN1 TCP11L1 CACHD1 COMMD8 CAST MKRN2 TMUB1 RAB6B ABCF3 SPCS2 C9orf72 BAG4 POLR3B GMNN CSNK2B ZNF691 HNRNPH2 FIBP UNC119 IRF3 NYNRIN PTPRF COX6C NDUFS2 YPEL5 COL6A2 TBC1D14 SEPTIN4 NDUFA7 IPO4 AHNAK CEP41 HS2ST1 PCNP PHRF1 CERS1 UTP3 DDHD2 POLR1F CNNM3 ALG12 TXN2 HEBP1 UQCR10 EIF2B5 SLC4A7 BAX TMED3 RPL14 AP5M1 PPFIA2 MSANTD2 PDCD6 RPS23 TPP1 ORC1 STX8 LIPG APP L1TD1 STRN SYVN1 ADRM1 KRT18 ANKRD40 VANGL1 PLA2G15 SF3B5 PDE1A TTL BTF3 WDR7 ICMT EHBP1 ZC3HAV1L PCDHGB6 MACF1 RPL13 ITGA5 FBXO45 SLC25A4 BUD31 NEBL UBE2D2 PARG WDR77 RBBP7 PES1 FMN2 ELP2 CIAO1 WDCP KBTBD4 EMC10 DPH2 CBX1 CDC40 SMG9 RAB5IF TUBA3C TXNDC9 MOCS2 DDX51 UNG WASHC5 ACBD6 VASP DNMT3B RWDD1 ISOC1 NTHL1 AGRN WWC2 MTMR9 PTN TRIM46 DCP2 POGLUT3 TUBA4A POMT1 FOXP4 RBM15B C17orf75 COL5A1 CENPH KDM1A NDNF NEU1 COG6 UBXN1 RPL5 WNT7A TSC22D1 SMPD2 CLK3 TOM1L1 PGAM5 MFGE8 SLC25A11 WRAP53 ALDH1A1 LDAH PDK1 C6orf47 NUCKS1 FARSA NOA1 UIMC1 TARS1 LSM12 PFAS DLG4 NOL7 HBA1 HYPK TRPC4 FBXO11 COA1 ABLIM1 INS APC CRISPLD1 AGPAT1 LRRC4C PLP1 CHKA TMED2 RDH14 NUP62 PTDSS1 ADAMTS7 LTBP1 DOCK4 PTS RPS16 SPOP SOWAHC TBXAS1 ADCY6 PCYT1A NIT1 ITM2B CLSTN1 CADM4 CYCS CLIC6 C4orf36 MRPL45 TPBG TOX3 ANP32B MIOS NAGLU PELP1 SCUBE3 MAPDA STXBP4 KDSR AP3M2 EPB41L1 RIOX1 SLC12A4 PRKAR2B IGFBPL1 AAMDC GABRG3 B3GLCT KLHL22 HSBP1 SLC25A17 DLGAP5 ISOC2 DMTF1 PTGFRN SLC25A29 ALDH1L1 TBC1D10B RIC8A EIF4EBP2 PRDX2 IGSF3 HIKESHI PSMD5 ERCC5 MVB12B HTRA1 HERC3 MT-ATP8 CNPY3 FAM50A CHD2 PAFAH1B2 NIPSNAP1 POU3F4 COX7B RAP1A ACP2 SFXN3 WDR82 CDKN1C BTBD10 PDP1 LAMTOR5 CWC15 TRIM3 P4HA2 TMEM33 PGM5 STAM2 RPL35A IMP3 CCNL1 DYNC1LI2 PSMD10 SLC7A1 HLA-A GNAI1 PAQR4 NAXD PYCR1 MTM1 THOC6 RPL26 WDR26 SEC14L1 TRMT2B FILIP1 MDK PAX3 DUS3L RPL37 TAGLN CLU TMEM11 PCGF5 TMOD2 RPL15 DLL3 DUT PCDHGC4 GALNS POLR2D LY6H SENP3 NXT1 SHANK2 GABRA3 HCCS MIF ASPM BUB1 TIA1 SURF1 HDDC2 SCAI DTYMK GNAS H2AX HLTF HSPA13 AK1 NACA PJA1 SNRPD3 FPGT RABEPK POLR2H GPT2 INO80 EDIL3 BSG ETHE1 ANAPC7 LDOC1 RING1 MRPL32 HOOK2 PMPCA MAP7 ST18 PPP1R12B UTP14A STIM1 MAPK1IP1L NHEJ1 ING3 NEFL CCNA2 TAF5 MAPRE3 GPC3 RECQL4 PSENEN SFRP2 GGA1 HMCES WDR73 RPS15 GRM3 SMNDC1 BANF1 ATP5MG EPHX4 VPS37C BAK1 ASH2L SNRPG ASL PIR ARFGEF2 SNX13 ADGRL2 PSPH SCD PPA1

Column: 42003_2024_7089_MOESM3_ESM.xlsx-Table_S3-Table_S3_List_of_DEPs_in_KEGG_pathway_analysis_DEPs_derived_from_miR-124_KD_and_control_neurons_constituting_each_KEGG_pathway_were_listed
Genes (15): ATP6V0A1 COX17 CYCS UQCR10 PPA1 NDUFAB1 COX6C NDUFS2 NDUFA7 COX7B NDUFS5 MT-ATP8 MT-ATP6 UQCRQ ATP5MG

Column: 42003_2024_7089_MOESM3_ESM.xlsx-Table_S3-Unnamed_1
Genes (33): BAX TUBA4A UQCR10 COX6C NDUFAB1 CALM3 NDUFS5 DLG4 UQCRQ SLC25A4 TUBAL3 NDUFA7 WNT7A CSNK2B NDUFS2 APC C9orf72 MT-ATP8 NEFL BAK1 DAXX WNT4 CAT MAPK12 UBE2G2 ADRM1 BECN1 APP MT-ATP6 FZD3 CYCS COX7B WNT5A

Column: 42003_2024_7089_MOESM3_ESM.xlsx-Table_S3-Unnamed_2
Genes (22): MT-ATP8 NDUFS2 TUBAL3 NDUFS5 BAX NDUFAB1 GNAS UBE2G2 NDUFA7 MT-ATP6 CALM3 COX7B TUBA4A SLC25A4 GNAI1 UQCRQ UQCR10 TXN2 COX6C DAXX ADRM1 CYCS

Column: 42003_2024_7089_MOESM3_ESM.xlsx-Table_S3-Unnamed_3
Genes (20): NDUFA7 MT-ATP8 KDM1A DPF1 ATP5MG COX17 UQCRQ MT-ATP6 COA1 UQCR10 GNAS MAPK12 COX6C NDUFS2 ACTL6B NDUFS5 NDUFAB1 COX7B SLC25A29 ADCY6

Column: 42003_2024_7089_MOESM3_ESM.xlsx-Table_S3-Unnamed_4
Genes (39): CAT COX17 DHRS4 COX7B CERS2 NDUFS5 CRYL1 DUT ATP6V0A1 PTDSS1 HADH SCD BDH1 GMPPA CERS1 ALG12 HEXA TBXAS1 NDUFS2 ALDH1L1 DTYMK MTM1 SHPK UQCR10 DHCR24 DNMT3B GYG2 GPT2 PCYT1A MIF MTMR8 KMT2E UQCRQ KDSR NDUFAB1 PTS NEU1 P4HA2 CBR1

Column: 42003_2024_7089_MOESM3_ESM.xlsx-Table_S3-Unnamed_5
Genes (39): COX6C ATP5MG NAGLU AGPAT1 AK1 MT-ATP8 PYCR1 FPGT B3GAT3 PIGQ MT-ATP6 LIPG OPLAH ETHE1 MTMR14 PDE1A MGAT4B GSTK1 PLPP3 MOCS2 GALNS PDE7A ALDH1A1 SEPSECS POMT1 HCCS PFAS PSPH CHKA PGAM1 ASS1 CYCS SMPD2 ADCY6 PAFAH1B2 ACP2 NDUFA7 ASL HDDC2

Column: 42003_2024_7089_MOESM3_ESM.xlsx-Table_S3-Unnamed_6
Genes (27): CALM3 MT-ATP8 WNT4 NDUFS5 APP NDUFA7 FZD3 COX7B COX6C TUBAL3 TUBA4A CYCS BECN1 UQCR10 WNT5A CSNK2B WNT7A PSENEN NDUFAB1 SLC25A4 NDUFS2 LPL ADRM1 MT-ATP6 UQCRQ APC INS

Column: 42003_2024_7089_MOESM3_ESM.xlsx-Table_S3-Unnamed_7
Genes (14): RPL26 RPL13 RPL3 RPL18A RPL15 RPS23 RPL37 RPL35A RPS15 RPS16 MRPL32 MRPL33 RPL14 RPL5

Column: 42003_2024_7089_MOESM3_ESM.xlsx-Table_S3-Unnamed_8
Genes (24): UQCR10 TUBAL3 MAPK12 MT-ATP6 TUBA4A NUP58 BECN1 NEFL ADRM1 NUP62 COX6C BAX COX7B C9orf72 NDUFAB1 MT-ATP8 CAT UQCRQ CYCS NDUFS2 NDUFS5 NDUFA7 NXT1 DAXX

Column: 42003_2024_7089_MOESM3_ESM.xlsx-Table_S3-Unnamed_9
Genes (21): MT-ATP8 POLR2H TUBA4A MT-ATP6 DLG4 TUBAL3 UQCR10 NDUFS2 NDUFA7 BAX BECN1 AP2S1 NDUFAB1 NDUFS5 COX6C COX7B CYCS ADRM1 UQCRQ POLR2D SLC25A4

Column: 42003_2024_7089_MOESM3_ESM.xlsx-Table_S3-Unnamed_10
Genes (12): NEU1 ATP6V0A1 GALNS ACP2 PLA2G15 GGA1 NAGLU LAMP2 TPP1 AP3M2 WDR7 HEXA
